Source: Rummagene, which extracts columns of genes from supplementary tables. Genes are given as human symbols even where the study used another organism, and not in the table's order.

Genes (8): BCL2 SOX9 LDHA GAPDH WT1 GATA4 PKM HK2
Column: 1672-9145-2025-57-2-274.nxml--Gene

Paper: PMC11877142
